Paper: PMC10154691 (part 3 of 3)
Source: Rummagene, which extracts columns of genes from supplementary tables. Genes are given as human symbols even where the study used another organism, and not in the table's order.

Column: Table3.xlsx-A3SS_MATS_ReadsOnTargetAndJunct-geneSymbol
Caption: Click here for additional data file
Genes (1395): PDXDC1 KLC2 CTNNB1 THADA METTL17 CUL9 RIOX2 BLM GTPBP2 RASGEF1A ELP1 ENOSF1 PRDM5 DHX30 NDUFAF6 RSL1D1 PKP4 CEP295 CUX1 D2HGDH RFC2 ARHGAP39 LAMA3 RABEP2 RELA FAM76B PSEN1 CD46 COQ9 EWSR1 SRSF2 MYO9B CYC1 MRE11 CARS2 KIF18B PHGDH NR2C1 GART SIGMAR1 ZNF410 BDP1 PAK1IP1 PPP4C HNRNPDL SF3B2 NUP62CL DDX23 LTA4H HMGN2 TOPBP1 VASP GSTM2 UBE2B POLE DDX39A TMBIM6 SPTBN4 KNTC1 SAMM50 ZNF274 ZCCHC10 EIF3B PPP6R2 MSI2 MTERF4 SFXN1 GMPPA CARM1 ITGA7 CLPTM1L ZBTB44 EBF3 SYNRG COMMD4 APH1A NUCLEOLIN ACADVL MRGBP PFKL MFSD11 GBA2 KHSRP PHF2 CCDC74A SREK1 ARNT VAMP8 EZH2 CABIN1 TRAPPC14 VPS37B SMNDC1 SENP6 E4F1 ACTR5 PMM1 ATAD5 MROH1 RPL30 DDIT3 FBXW2 NISCH HSPA9 PUS7 HERC2 MPHOSPH9 LRRC75B CIB1 GTF3A TRAF7 ESPL1 MTCH1 FBF1 RTCA CDK18 CIART PMFBP1 ASNS FOXP4 ASAP2 TSC2 KIF14 USP5 CCHCR1 IGHMBP2 UIMC1 CAPRIN2 PEA15 CLK3 TAF12 PPP1R9B TGFB1 GARIN5A ISYNA1 B4GALT3 MTRF1L NUP43 SYNGAP1 CCNDBP1 MAPK15 SMPD4 G3BP1 SAP30L LYPLA1 KATNB1 ANKRD36B NSFL1C EBF4 PMF1-BGLAP MVD ZNF496 ANKRD13D ESYT1 SRM CDC37 CMTR1 VPS33B PHB2 HROB PLEKHM2 RITA1 PIGT DSN1 UBE2M SCAF11 DNAJC10 OTUD5 EMD FASTK TCF25 INPP5E AGTRAP KDM5A RNF181 USF2 MECR ARFRP1 FOXRED1 MAPK9 ARHGAP4 NUF2 RUVBL2 ATXN7L3 RPS6KB2 TRIM66 DYNC1LI1 ZNF24 ST7L ZC3H14 ACAD10 EIF4A1 ERFE PLEKHG2 FBXL6 GAK SPC24 SUGP1 KLHDC4 CAMTA1 UBR2 EXOSC8 TXLNA EPB41 BTN2A2 ARL2BP CSTPP1 FIRRM GIGYF2 NEK7 XRCC1 AP2S1 ZNF740 ADCY3 MGRN1 SMARCE1 HACE1 CACNA1H FANCG CHD1 THRA RAD23A GK5 CYFIP1 MYBL2 DNTTIP1 FHOD1 TNPO2 VPS16 SLC25A37 RNASET2 WDR1 ZNF326 FARSB SEC61A1 MTSS2 PDHB ABCB7 PCSK4 CLPTM1 PDCD6IP PPM1K RUFY1 P4HB ISOC2 ELP4 ROBO3 PCMTD2 RABGEF1 RRP9 TAF9 NMT2 EXOC1 HPN CC2D1B PCGF3 SZRD1 GSTA4 DDX42 KIF7 ICA1L ACAD8 SAMD4B CENPM SAAL1 PGD SCPEP1 PHF7 ANKHD1 LEMD2 RRP1 LRPPRC CHERP DDX3X POLR2G ELMO3 PTPN18 PYCR2 CALD1 EPS8L2 PHF21A CIZ1 UCHL5 LMNTD2 DHX38 EI24 CSE1L GINS4 RPAP3 PRKD3 ELOVL1 BRCC3 PSMD2 BAZ2A FBXL4 TBC1D26 RPS6 DDX41 OBSCN EMC9 U2AF1L4 PTGES3L-AARSD1 PNISR CUEDC2 IARS1 STX10 CCNJ PSMC6 PAXX CIRBP PACSIN3 VCP STK36 MCM3 NFKB2 CNBP PPP5C CNNM3 LMNB2 ALKBH6 RNF126 ZMYM3 SCRN2 MROH8 SDF2 BTN3A2 MUS81 HINT2 PRPF40A PARP3 PHTF1 MCRS1 DOCK3 GUCY1A1 AUP1 MTREX NTHL1 CAMTA2 OFD1 IL11RA PHKG2 NLRX1 EYA4 GTF2H3 RPS6KA6 ERI3 EML3 EEF2 SORBS3 CTDSP1 N4BP2 MELK HNRNPH1 RHBDF1 WDR76 NCOA6 DHX9 NADSYN1 MMS19 RPL27A PPP2R3B TARS1 UBA2 ERVK3-1 NOP2 MPPE1 TRMT13 FAM24B EHMT1 SMG5 TMEM165 FNBP1 ZMYM2 AGFG1 ZNF76 ARHGEF2 CLK2 RAP1GAP DOCK7 ETFA PDS5B MAP4K3 TECR PGAP2 UBXN4 MATR3 NPDC1 PAQR6 KLK2 POLRMT CCDC61 PIH1D1 PIK3R2 UBALD1 FKBP4 RSRC2 PAK6 ABCF1 BAG6 UBXN6 NUDT5 INTS10 RARA ARHGEF1 LZTFL1 POGZ PABIR2 TBL3 NUP205 KIAA0753 CENPT LETMD1 PALB2 RTEL1 MCMBP HEATR5B LTV1 PRPS2 ERCC2 KIF2C CUL7 HTRA2 ARFIP2 GTF3C2 EME1 PLEKHH2 OCEL1 ENOX2 RAD52 TPRKB JAK1 PBK MIB2 TRRAP POFUT3 ENTPD6 TBC1D32 EIF4G1 ENY2 SDF4 FAM3A PANK3 TMEM185A SLC68A1 SUMF2 EIF3D KCTD10 DDX19A PDLIM7 THOC6 TBC1D31 PTK2 RHOQ EBNA1BP2 CACNB3 TUBGCP3 TMEM259 CTSH YWHAQ BIRC6 TTYH1 SHLD2 CEP170 KLHL17 SLC9A5 RPL7L1 HAUS5 ZNF559 BOP1 PIGK FLOT1 SLC25A1 ABHD16A MLXIPL INTS4 PRMT7 BRD4 EXO1 CDK10 TECPR1 ERI2 TCF19 METTL3 TMEM141 ENAH DPM1 FMR1 CENPA COX11 TSLIG1 PSMC3 TAF1 EED CYP2R1 LONP1 NSUN6 SRSF1 VARS1 PLK4 POLD2 ALAD SPCS2 RAC3 VEGFA RNASEH2B FLT4 PARP2 USP9X PTP4A2 SUPT7L LYPLAL1 MFN2 RGS16 CACTIN EMC8 EDC4 RGL2 SEC22B SAP130 KCTD3 ZUP1 THOC2 EFHC1 TOM1L1 NSD3 SERPINF1 TMEM134 ACSS2 FAM193B SPTLC2 MSI1 TRAPPC10 WDR45 KIAA1191 NAE1 SON DERL1 CPNE1 LDLR TCFL5 CNTROB ERRFI1 TOMM70 TRPT1 CENPK PROCA1 RRP7A ZDHHC21 EDF1 RAB3GAP2 UQCRC1 PCID2 TRPC4AP ZCCHC8 TPM1 FUS UBXN11 SMAD4 CARS1 GCAT PSMD9 C1orf35 NR1H3 CENATAC MORC2 KIF22 SLC12A9 DUSP11 CCDC180 PHF20 ZC3H11A DZIP3 CLNS1A TMEM59L PQBP1 GNPAT NME7 SLC25A39 FAM149A RAB34 DLD HDAC8 RRP36 CNOT10 PKMYT1 CERS4 ITGB1BP1 SLC41A3 AKT1S1 ALPK1 NSMCE2 PLAA CCS CSDE1 SLC25A23 AP5Z1 DMTF1 ULK3 MMAB DENND2B DNASE1 TMEM161A INSR ILK APMAP LUC7L3 UBE2Q1 ANKLE2 LARS1 TFE3 WDR62 COBLL1 AAAS SRPK1 NSD2 CPSF4 BBS4 EPRS1 ELAC2 CHD7 SMARCA4 ENTREP3 SCAF4 FBXL5 ZNF276 DUS3L MCUR1 CLASRP GLT8D1 GPAA1 COPE TTF2 ST3GAL4 SYNE2 COMT PLPP5 NBPF9 AP2A2 ATF1 RPL13A SVBP DYRK1B TBX1 TRAPPC11 GTF2IRD1 IMMT SUN2 MAP3K15 PDCD11 GIT2 SCRIB PTPRS ABCD4 BRSK2 SUN1 EHMT2 DIS3L COL9A3 GAA DKC1 C6orf62 TARBP2 RBM23 GGCX L3MBTL1 NOC2L HEXD CIAPIN1 DXO SETDB1 PHYHD1 SUGP2 CNDP2 ZSWIM8 SCARF2 PRKCZ PCBP4 NPHP4 TPD52L2 TAF1D AKAP13 NOP14 SLC29A2 MGAT4B OSGEP ZNF343 DDX11 CAST GCN1 IKZF5 YPEL3 BRD9 HRAS OAZ1 UNC45A SEC31B ANAPC1 STC2 KANSL3 TSEN54 TMEM91 ANKRA2 PSMC3IP SMC5 RPRD1A RUVBL1 RHEBL1 SSH3 CC2D1A PTMS ALG6 TOP6BL DGCR6L ARFGAP2 ZNF446 AASDH AP1G2 PPP2R5D DPY19L3 LIG3 SMARCAD1 MASTL NAT9 COPS2 HECTD4 HIPK2 PHRF1 TCTN3 PHYKPL ACE SART1 LMAN1 DNPEP RPAP1 BRD7 BAP1 RXRB ZDHHC16 LIG1 NRSN2 RNF44 ABCC5 MBD1 C17orf75 U2AF2 NEO1 LAMB1 TMEM231 ULK1 DLG5 MAP4K4 ECPAS CLDND1 NASP PGGHG APC MYH14 PDCD4 TRMU ILF2 POMGNT1 ORC6 HYI ATP2A2 ADAM15 STK25 TONSL CDC16 SPDL1 AAMP SNX1 MAGED2 PCED1A NOXA1 ARSA TTLL13 SMARCC2 BSDC1 SPOPL CAPN2 TRNAU1AP CPSF1 CERCAM KANSL1 SHMT2 DLG1 PTGES2 UBR5 MLX ASS1 DEF8 WRAP53 MYL5 ZFAND2A TSLIG2 HERC4 WAC KMT2B YIF1A POLDIP2 NBPF15 SIRT2 MCM10 MCM4 PRPF38B PDS5A DEK STRN4 QKI SLC43A1 CHFR ZFAND2B TPCN1 SKIC3 MDC1 WDR48 TUT4 TRIM41 RPL37 PPIE DUS1L RHOT2 MYO15B SNX17 KSR1 DDR1 BRD2 DVL2 NREP NFATC2IP CWC27 USP34 SNX2 ENO2 ALKBH1 RPL37A ZNF839 LRRC45 FKBP2 ZNG1A CNOT3 MINK1 FKTN SMARCD1 LUC7L2 PRRC2A SLC2A8 AARS2 LLGL2 PLCB3 MCM8 PPP6R1 C5orf22 PNPT1 ITPR3 IVD ARHGAP27 ZNF232 EIF3G CELF5 HCFC1 ABCC10 ACTMAP NME4 LSR ERGIC2 CYB5R1 CCNB1 DNHD1 PAM COL6A2 TIA1 PCNA ZNF598 ZMYND19 WDR11 RIOK1 PRDM16 GALT IQGAP3 GRK2 CEP192 LTBP4 MAPK12 MAN2C1 ARRB2 SBF1 MTRR RAB3D GNB2 TCP1 CASC3 VDAC2 ZNF655 HMG20B IFRD2 SPAG5 UBE2D3 CORO6 SLC26A6 CARD8 SPTAN1 MRC2 PRRC2B ATP2C1 TOE1 SLC38A10 G6PD ADGRL1 B4GALNT1 NDUFS2 INPPL1 NBPF11 SERINC3 ANKRD11 PYGL RBM41 IST1 IMPA1 NR1H2 TMEM94 NEMF PPFIA1 TMEM179B MAP7D1 ATG4D RBCK1 TPCN2 PFAS NPAS1 EFCAB7 SLC37A3 OGFOD2 MAP2K7 PPP6R3 PITRM1 EDC3 B9D1 FARP2 IDH3A APBB1 PLXNB2 NRGN LSM14A MSTO1 CKMT1B TMEM183A GRK6 WSB1 CFAP69 METTL26 ZNF384 JMJD7-PLA2G4B HDAC5 GRHPR DHDDS PAN2 QTGAL WDR54 RASGRP1 RBFOX3 C21orf58 NFKBID ZNF692 RNF216 PSRC1 SECISBP2 MARK3 CBARP CSNK1E MRPL52 PIK3C2A WDR45B DPH7 DRC4 POGLUT1 ZNF83 APTX PPP4R3B HSPBP1 KTN1 TRA2B RPS15A ACTR2 GPR108 HDHD5 SNRPA1 WDR6 CASP9 KLC1 TMX2 ACAD9 TNFRSF1A DDX51 SRRT ATPAF1 DMXL2 RNF138 DNAJC21 MLST8 SCYL1 MRM2 UCKL1 APBB3 ARMCX5-GPRASP2 AVL9 BEX2 TPM2 ZNF561 RPS5 GLI4 TNPO3 LGALS3BP CEP97 JAG2 DDOST GSPT1 SELENOO GPATCH4 TNIP1 TPGS2 SLC22A17 MTFP1 CUL1 CCDC34 YY1AP1 FCF1 CDC45 TBC1D17 TPI1 NPC1 ABI1 CALCOCO1 STAU1 ZNF557 FANCI ANKRD54 YLPM1 DENND5A TUBB2B PGAM5 USP40 SFT2D1 CDC7 ANP32E DNAJC17 TRAF4 DGKD ABCC8 HYOU1 ZNF23 WDR90 LETM1 RNPEP UROS XRN1 SF1 FOCAD KIF15 ODC1 GHDC HDLBP TBC1D9B TMEM268 NUB1 NOM1 CCT6A RACK1 PRIMPOL P3H3 CCDC66 RINT1 GPS1 CCDC112 CDC27 OGFR KDM3B SERBP1 ZNF282 TRIP10 ZZZ3 CBY1 MAP7D2 MXD1 DHX29 REEP4 ALDH1L2 DNAJC7 TXNRD2 KMT2C BRCA1 SGTB MPV17 CELSR2 CCDC174 COPS6 COCH TUBGCP6 STRIP1 SLC22A5 CDCA7L DCAF4 ACHE HOXC6 GOLGA7 EIF2B5 VPS26C DACH2 WWP2 SRRM1 MRPL58 UBAP2L VPS13A AMD1 PALS1 WHAMM DOP1B PHF3 CDADC1 SLC26A11 LETM2 TBC1D7 PXK NOL4L MEIS3 MRPL39 ARMC9 M6PR SIK3 MTA1 TIMM9 ACVR2B C8orf82 INTS11 DCAF8 AMDHD2 MRPS10 HECTD1 TNNT1 XPOT EIF4A2 FBXW5 TUBE1 ADA GABBR1 NPRL2 FAM219B NAGLU WDR26 DRC12 MRNIP CLU PIDD1 NCLN PLA2G6 NDUFAF5 FAAH FAM50A WDR27 SLC43A2 BUD31 XRCC3 SH3GLB2 POLR3D POLQ NUP188 ABHD11 ZDHHC1 CTTN RGS5 UQCRQ DTX3 IFT140 NUP88 STIL UBA1 ZNF711 TRIM37 ACTG1 FANCA FBXO44 PNKP CLGN DDB1 ASIC3 CLPB TMEM63A RRAGB RANGAP1 DRD2 CDCA3 ADAM9 FAM133B ZNF33A AFAP1L2 TRIM39 RPL10A TJAP1 SMURF1 BTN2A1 RBM42 GSTK1 HECTD3 ERGIC3 SLC6A8 TIAL1 SUPT20H COPG1 CCDC138 CCNF ZP3 ACAP3 VEZT PCBP2 LIX1L XRCC5 AIRIM RAVER2 PRMT5 MORF4L2 PTPN2 STT3A RBM5 LAMTOR4 GUK1 NAGK ARL8A HNRNPA2B1 GTPBP3 PLAGL1 FBRSL1 NUBP2 DDRGK1 FUBP1 ANKS1A EIF2B3 HNRNPUL1 TMEM234 FCSK BCAS3 PPP1R3F SAP30BP DPAGT1 GLOD4 RPA3 NDOR1 ACAD11 DGKZ ERMARD MRPS11 AFF1 RPP30 MYL6B ATXN2L MCM3AP IP6K2 EPOR RNPC3 GSTZ1 MYNN MMS22L TNRC6A TRIOBP SRSF5 LIME1 DCST2 PSMC5 FNBP4 ARHGEF25 PPAT FDX1 POLR3A NSUN2 PSMA7 ECHDC2 HDAC2 NUMB MOV10 ATP5F1A PYCR3 RALGAPB IFT22 GSTP1 CLSPN HDAC10 ZNF846 EXD3 PFDN5 REXO1 TMEM25 GLMN RMDN1 CCDC74B APRT SLC35B1 NFX1 MAGED1 RAD54L PIGQ TAF1C NVL FGFR1 LARGE2 LY6E ANO8 CAPRIN1 RPS15 SGSM3 WNK1 PCSK6 STXBP2 SCMH1 SETD5 RNF20 TMEM41B KMT2A UTP14A CRLS1 NSUN5 BRD8 ADSL SPOUT1 SPAG9 BEX3 WDR81 SMTN SCNM1 PDCD2 SMC4 TRMT2A DENND10 PON2 NCAPH MAN1B1 CNPY3 PLEKHJ1 WDR75 DHPS PRAME ETAA1 ZNF335 ARID1A DYNC1I2 PRC1 CTDNEP1 DLST SELENBP1 POLG RAB24 OTUB1 FKBP10 SLC4A2 RPL5 BUB1 CTU2 MARF1 SMYD4 NDUFS7 MED24 MUTYH MICAL1 PLRG1 SLC39A13 NUDT4 ZNF124 NFKBIB KRCC1 SELENON SCAP RECQL4 BACH1 FDPS CNIH4 NICN1 TCHP APAF1 ATP5PF VPS52 SNCB TPR PRPF40B SNUPN EXOSC10 METTL15 UBE4B CIAO1 POLR3G PKD1 CAPZA1 S100PBP GGT7 INO80E ZNF462 MKS1 C1orf159

Column: Table2.xlsx-Table_2B-Table_2B_Significantly_differentially_expressed_AR_target_genes_fold_change_Log2_1_and_FDR-corrected_p-value_0_05
Caption: Click here for additional data file
Genes (345): IFT80 FBXO43 CHRM3 CLIC4 ODC1 CLSTN2 HSDL2 ABHD2 STK38L PDGFRA TMCC3 CEBPA FOXO3 ABHD12 ZNF682 LRP11 HK1 ZHX2 RPA2 BCL11B AMIGO1 ARHGEF12 MITF TTYH3 PAPPA2 SLC36A1 LATS2 NET1 DARS2 LBR PDE3A LRBA SEL1L RBM18 LAMP3 TRIM62 ABCC4 H2AJ MAPK6 MCM2 SENP1 CTTNBP2NL SLC9A7 CTDSPL FBN2 FOXN3 CAB39L NCAPG2 THRAP3 FBN1 FBXO32 AP1G1 EHF PTGIS PLAT GPRC5B FHDC1 KCNN2 CDH1 SLC33A1 SPOCK1 SUSD1 NRG3 POLR1A NDE1 DNAH8 ACSM1 MAP7D1 PPP1CB DDX4 BARX2 CACHD1 DGKB INPP5A PEX5L AMOTL1 CCNT1 B3GNT5 SETD1A SLC2A12 MBOAT2 CASP2 GLB1L VANGL1 MIA3 STON2 WNT5A ST7 POU2F3 USP54 JMJD1C ZFP91 RALYL SPON1 DHX8 PRKAR2B NPAS3 TAF2 SCARB2 PARP11 BIRC3 PPP3CA GOLPH3L CGNL1 YTHDF2 SEC61A1 DNASE2B NKX3-1 RGP1 ZBTB12 TMCO1 LBH DISP1 LY6K GAB1 HDAC9 FRMPD2 STEAP2 DUSP16 NFE2L3 LIMD1 KCTD16 RHOU ALDH1A3 STAG2 NR5A2 KLK3 SPTBN1 CNNM2 NEDD4L SPON2 RAB3D SLC2A10 PYGB TBC1D14 CREB3 EXT2 TCF12 TXNDC5 CASZ1 KCNJ12 SP2 THSD7A GPR173 PALM2AKAP2 REEP3 CROT STX3 EDARADD THRB ARHGAP6 DMXL1 GOLPH3 JAG1 RAB30 ADRB2 CYB561D1 MTUS1 CTF1 TBX3 RASSF3 MYBPC1 SIPA1L3 FAM50B NAALADL2 EGFR GULP1 SEMA3C HECTD1 DDAH1 GNA12 AQP7 STXBP5L DAP PLEKHA6 PAQR9 KCNAB1 ATPAF1 ZBTB1 GNAZ KITLG PLXNA4 SLC25A44 TBCEL FRMD8 ACP3 CEBPD GPC6 NEBL MTMR12 ENPP4 FRMD3 TUBD1 CNTNAP2 SCNN1B DNAJB12 ERC1 MKRN3 SEC22C LRRC8A CD82 MRTFB TRIM2 WNT2B TP53INP1 CREB3L1 TMC7 ICMT DENND1B PNPLA8 TSPAN13 ZMYM4 STEAP4 COL2A1 RAB27A BACH2 BCL10 CHN2 OXCT1 MAN1A1 NIN FBXO4 CREBL2 SLC4A4 BECN1 ROR1 SLC26A2 FGD6 COL14A1 FSTL1 ASB7 SLC39A11 KLK15 PAFAH1B2 TTC21B GBA1 ERAP1 MLH1 HYCC1 PIGV PFKFB2 ADCY1 CTBP2 LRIG1 YWHAZ GNPTAB RRM2B PAG1 SMPDL3B TMEM184A FURIN WWTR1 SPSB1 NHEJ1 FAM107B FOXA1 STK39 PIGK EEFSEC TFCP2L1 GNG12 SEMA3E ZBTB37 ST3GAL1 GBE1 EIF4G2 SOS2 GPD1L GATAD2A SERINC5 MICALL1 KCNMA1 MAOA ENPP5 CORO2A NCALD EDC3 ST6GALNAC3 SLC35A4 ARMC1 LIFR ETV1 SRFBP1 CASD1 THUMPD3 SLIT3 LAT2 CUX2 CDC14B AR CSNK1A1 GRHL2 CYRIA PDE4B DNAL1 RPS6KB1 BMPER SHOC2 BCL7A DHCR24 NTRK2 FOXP4 LITAF TRIM71 RAI2 STXBP5 XPO4 ZNF704 C2CD3 GALK2 GCNT2 TERF2 MICAL2 SLC39A10 CERT1 CLGN OSBP GDF15 VAV3 ITGA9 DHFR GRHL3 PPM1E H4C16 PNPO TFDP2 FES RNF144A ATP11B HSF2BP HMGCS2 SLC16A6 PWWP2A GSK3B PITPNB FAM120C RASSF5 MTFR1 VGLL4 PCDHGC3 DCBLD2 PLCXD2 EIF4H ATP11A DCC

Column: Table2.xlsx-Table_2B-Unnamed_1
Caption: Click here for additional data file
Genes (351): GPRC5B SPRING1 H2AJ LRBA HMGCS2 TMCO1 FURIN CGNL1 PPM1E TMEM184A WNT5A GOLPH3 GOLPH3L KITLG HDAC9 MYBPC1 DNAL1 KCNMA1 TP53INP1 FOXO3 GBE1 LY6K GNA12 WWTR1 CTBP2 FRMPD2 DISP1 BACH2 NEBL H4C16 SHOC2 FAM120C MBOAT2 CNTNAP2 PFKFB2 NIN TERF2 CLSTN2 BARX2 CSNK1A1 MAPK6 MLH1 PCDHGC3 RAB30 AQP7 MTFR1 MICAL2 GATAD2A THSD7A JMJD1C AR PPP3CA CLIC4 ARHGEF12 SCARB2 EDC3 ST3GAL1 GRHL2 CASD1 SIPA1L3 ODC1 MTMR12 BCL10 DDX4 FHDC1 ITGA9 RHOU CASZ1 ZNF704 KCTD16 KCNJ12 LBH CTTNBP2NL NAALADL2 NDE1 SRFBP1 EHF CASP2 POU2F3 FGD6 SLC39A10 ERC1 WNT2B REEP3 EIF4G2 GNAZ CROT DNAJB12 DENND1B CYB561D1 THUMPD3 RAB27A LRIG1 CNNM2 AMIGO1 C22orf23 SPOCK1 RRM2B STK39 YWHAZ C2CD3 STEAP4 CACHD1 NKX3-1 PITPNB SEMA3C SP2 DUSP16 ZBTB1 CDC14B ETV1 USP54 ST7 LAT2 MKRN3 VGLL4 SPSB1 PRKAR2B TBX3 BCL11B FAM50B PIGK TMC7 ZNF682 AP1G1 ABHD12 HYCC1 GSK3B LRP11 PDE4B ERAP1 TTC21B GULP1 PAFAH1B2 GALK2 RPS6KB1 CREBL2 FSTL1 TXNDC5 INPP5A PAG1 COL14A1 STX3 CCN3 CD82 LIFR RPA2 FBXO43 CXorf58 EEFSEC STEAP2 FAM107B TBC1D14 SLC36A1 SEC61A1 GBA1 ZMYM4 RGP1 ACP3 DCC GPD1L MAP7D1 AMOTL1 GPC6 GRHL3 OXCT1 MAOA DGKB ABHD2 CORO2A B3GNT5 ST6GALNAC3 CTDSPL PIGV CAB39L TFCP2L1 SLC25A44 CTF1 HSF2BP GNPTAB FOXP4 GNG12 ABCC4 PDGFRA TBCEL DNAH8 SLC26A2 CEBPA TRIM71 JAG1 TMCC3 DNASE2B TFDP2 NPAS3 SEC22C ASB7 STXBP5 VAV3 GCNT2 CUX2 PWWP2A CDH1 BMPER ADRB2 LBR ATPAF1 STON2 KLK3 SPON1 PDE3A CREB3L1 TAF2 NHEJ1 CLGN HK1 VANGL1 SCNN1B RAB3D MRTFB OSBP LRRC8A ZBTB37 KLK15 PLEKHA6 TCF12 SOS2 EDARADD CYRIA ZFP91 PNPLA8 ICMT PLAT SEMA3E ZBTB12 PNPO PEX5L ATP11A THRB RNF144A PLCXD2 PAPPA2 STAG2 ENPP5 SLC2A10 ADCY1 BECN1 NCAPG2 DHFR ACSM1 YTHDF2 SLIT3 BCL7A TTYH3 SEL1L THRAP3 PYGB KCNN2 NCALD GDF15 MCM2 SLC33A1 MIA3 NFE2L3 RASSF5 NR5A2 DCBLD2 NET1 BIRC3 FOXN3 POLR1A PLXNA4 ARMC1 DMXL1 CEBPD C1orf116 FBXO32 EIF4H TRIM62 ROR1 RASSF3 FBN2 FBXO4 FRMD8 SERINC5 TSPAN13 SPTBN1 PPP1CB GPR173 DAP ZHX2 PAQR9 STXBP5L IFT80 XPO4 PTGIS NEDD4L EXT2 ATP11B KCNAB1 CHRM3 SLC16A6 TUBD1 SLC35A4 PARP11 SENP1 NTRK2 MITF HSDL2 DHX8 MTUS1 ARHGAP6 ENPP4 CERT1 GAB1 LAMP3 SLC4A4 SMPDL3B TRIM2 FES EGFR PALM2AKAP2 DDAH1 SUSD1 MAN1A1 C9orf152 SLC9A7 DARS2 SETD1A COL2A1 MICALL1 LITAF C1orf21 SLC39A11 GLB1L STK38L RAI2 ALDH1A3 HECTD1 SPON2 CCNT1 NRG3 SLC2A12 RALYL DHCR24 FBN1 FOXA1 LIMD1 LATS2 CREB3 FRMD3 RBM18

Column: Table2.xlsx-Table_2B-Unnamed_8; Table2.xlsx-Table_2B-Unnamed_9
Caption: Click here for additional data file
Genes (132): IL12A CCNL1 NEU1 RBM34 SRGAP3 TMC5 NUAK2 NPM1 ATAD5 PTPRC TATDN1 HCN3 CNOT3 TRO ATP4A GALNT17 PKHD1 LRRK1 GRM7 SLC29A4 NRXN3 POLR2F SLCO5A1 ZC3H6 CACNA1D NRXN1 HRNR PLCH1 RSBN1L MAP3K12 SLC7A14 RPL22 CLK3 BCAT2 ROM1 RBMS3 ZFYVE21 RGS10 CA5B CPNE7 YEATS2 SPINK5 MRPL1 SEPTIN4 RGS22 ZBTB16 CA1 COL13A1 RBM25 CDK5RAP3 ANKZF1 CACNA2D3 PDE9A ZNF331 CXCL13 XDH SEMA5B INSIG1 SLC35F3 PRDM10 CCDC57 SPG7 MRRF ZBTB20 TSPYL2 CSMD2 ANKHD1 APOO PLD5 CNTD1 SAT1 ABHD11 PMFBP1 EIF2B5 KLK14 UNC13B ARRDC1 TERT DBI WDR13 CDC20B PHACTR3 GALR1 TTLL6 SMYD3 THYN1 TMEM63A SLC6A6 NUDT14 JUN SERPINB11 APBB3 PFKFB1 EML3 COX6C ZFAND2B HNRNPL ZBTB25 CNTN4 ABCB6 TBC1D8 FDFT1 COMMD1 NSMCE2 HSD17B14 GALNT12 TMEM139 FANK1 CRY2 SRRM1 ATP10B HLA-DMB SPATA7 EMG1 CREB5 PLEKHA4 AKAP9 GLIPR1 SLC24A4 CP LAMA3 BLK ATXN7L2 KCNN3 C1QTNF3 AHI1 UNC45B BCL6 TPM2 MITD1 CPAMD8 GSTK1
